Paper: PMC10238511
Source: Rummagene, which extracts columns of genes from supplementary tables. Genes are given as human symbols even where the study used another organism, and not in the table's order.

Column: 12276_2023_996_MOESM1_ESM.pdf-3-Unnamed_5; 12276_2023_996_MOESM1_ESM.pdf-3-Unnamed_6
Caption: mM Na3VO4, 1 mM cOmplete ULTRA Tablets, Mini, EDTA-free EASYpack (Roche), and 100 nM MG-13**2**  Supplemental Material
Genes (5): GAPDH, MT-CO2, NDUFB8, SDHB, UQCRC2

Column: 12276_2023_996_MOESM1_ESM.pdf-4-Gene_Name
Caption: mM Na3VO4, 1 mM cOmplete ULTRA Tablets, Mini, EDTA-free EASYpack (Roche), and 100 nM MG-13**2**  Supplemental Material
Genes (8): ACADVL, DECR1, GOT2, HADHB, HSPA1A, NDUFB10, RACK1, SQOR

Column: 12276_2023_996_MOESM1_ESM.pdf-5-Immunoblot_Antibodies
Caption: mM Na3VO4, 1 mM cOmplete ULTRA Tablets, Mini, EDTA-free EASYpack (Roche), and 100 nM MG-13**2**  Supplemental Material
Genes (13): LDHA, MDH1, MT-CO2, NDUFB10, NDUFS2, OGDH, OPA1, PARP1, PDP1, SIM2, UQCRC2, UQCRFS1, VDAC1

Column: 12276_2023_996_MOESM1_ESM.pdf-6-Primer_Pair
Caption: mM Na3VO4, 1 mM cOmplete ULTRA Tablets, Mini, EDTA-free EASYpack (Roche), and 100 nM MG-13**2**  Supplemental Material
Genes (19): ACTB, CDH1, COX7A2L, DNM1L, ESR1, GAPDH, HK2, LDHA, LDHB, MDH2, NDUFB10, OPA1, PPARGC1A, SCO2, SLC2A1, SLC2A4, SNAI2, TBP, VIM
